Paper: PMC8520166
Gene lists read by software from the paper's tables and supplementary files (Rummagene). Names were converted to human gene symbols, whatever the organism studied; row order is not kept.

Column: main.nxml--COVID-19_associated_target
Caption: that resulted from each of the five repurposing paths had 13 drugs in common (**Table 1**)  Drugs that are identified by all five repositioning pathsIL2RAAGTR1IL2ACETNFMTORACE2IL1BDPP4
Genes (9): ACE, ACE2, AGTR1, DPP4, IL1B, IL2, IL2RA, MTOR, TNF
